Paper: PMC7325161 (part 2 of 4)
Source: Rummagene, which extracts columns of genes from supplementary tables. Genes are given as human symbols even where the study used another organism, and not in the table's order.

Column: 13059_2020_2043_MOESM3_ESM.xlsx-80WGSsamples_CICERO_SV_compare-geneB
Genes (2376): A2M AACS AAGAB AAK1 AARD ABAT ABCE1 ABHD15 ABI1 ABI2 ABI3BP ABL1 ABL2 ABLIM1 ABR ABRAXAS1 ABT1 ACAA1 ACACA ACAD10 ACAN ACSBG1 ACTB ACTG1 ACTG2 ACTL7A ACVR2A ACYP2 ADAM10 ADAM7 ADAMTS16 ADAMTS17 ADAMTSL1 ADARB2 ADD1 ADGRA1 ADGRB2 ADGRB3 ADGRE3 ADGRG4 ADGRL2 ADGRL3 ADGRV1 ADK ADNP ADORA3 AEBP2 AFAP1L2 AFF1 AFF4 AFMID AGA AGAP6 AGBL1 AGGF1 AGPAT3 AGPAT5 AGTPBP1 AHI1 AHNAK AIDA AIMP1 AK1 AKAP13 AKAP17A AKAP19 AKAP6 AKAP8 AKAP9 AKR1D1 AKR1E2 AKT1 ALDH1L1 ALDH1L2 ALG6 ALG9 ALK ALMS1 ALOX12B ALPK1 ALS2 ALS2CL AMD1 AMMECR1 AMPD1 AMZ2 ANAPC15 ANAPC7 ANK1 ANK2 ANKH ANKLE2 ANKRD11 ANKRD17 ANKRD28 ANKRD30BL ANKRD52 ANKRD65 ANO5 ANP32B AOAH AOC2 AP1G2 AP2A2 AP2B1 AP3D1 AP5Z1 APBB1IP APELA APOE APOL1 APOL2 APOL3 APOL4 APOL6 APOLD1 AQP11 ARF1 ARFGEF3 ARHGAP10 ARHGAP15 ARHGAP24 ARHGAP32 ARHGAP44 ARHGAP45 ARHGDIA ARHGDIB ARHGEF17 ARHGEF3 ARHGEF4 ARHGEF7 ARID1A ARID1B ARID4A ARID4B ARIH2 ARL15 ARLN ARMC2 ARMC5 ARNT ARPC2 ARPP19 ARRB2 ARRDC2 ARSB ARSD ASAH1 ASAP2 ASCC2 ASPM ASXL1 ATAD2 ATAD3B ATF3 ATF7IP ATG12 ATG16L1 ATG4C ATM ATN1 ATOSA ATP11A ATP13A2 ATP1B2 ATP1B3 ATP2A3 ATP2B1 ATP5F1A ATP5F1B ATP6V0C ATP6V0D1 ATP6V1C1 ATP6V1G3 ATP8B1 ATP8B4 ATPAF1 ATPSCKMT ATRNL1 ATXN3 ATXN7L3 AUH AUTS2 AXDND1 AXIN1 AXIN2 AZIN1 B2M B3GALNT2 B3GNT2 BABAM2 BACE2 BACH2 BAG3 BANP BARD1 BAZ1A BAZ2A BBC3 BBS1 BCAS1 BCAS3 BCAS4 BCKDHB BCL11A BCL2L1 BCL2L11 BCL6 BCL6B BCL7A BCL9 BCLAF1 BCOR BCR BEND3 BHLHE41 BIRC2 BIRC6 BLNK BLOC1S2 BMP2K BNIP3L BPGM BPIFC BPTF BRAF BRD3 BRD4 BRD8 BRSK2 BTAF1 BTBD8 BTBD9 BTN2A1 BTRC BUB1 C10orf90 C11orf58 C16orf89 C19orf47 C1orf122 C1orf159 C1orf174 C1orf185 C22orf31 C2CD3 C2CD4D C3AR1 C4orf33 C5orf34 C6orf89 CA10 CA11 CA3 CA5B CA6 CAB39 CABS1 CACHD1 CACNA1A CACNB2 CACTIN CADM2 CALCOCO1 CALCOCO2 CALCR CALM1 CALM2 CALN1 CALU CAMK2A CAMK2B CAMKMT CAMSAP2 CAND1 CANX CAPN2 CAPN8 CAPNS1 CAPRIN2 CAPZB CARF CASP8 CATIP CBFA2T3 CBL CBLN2 CBR1 CBX3 CCAR1 CCDC12 CCDC124 CCDC126 CCDC171 CCDC196 CCDC200 CCDC28A CCDC30 CCDC38 CCDC62 CCDC7 CCDC88A CCDC91 CCDC97 CCHCR1 CCNA1 CCNE1 CCNG2 CCNI CCNJL CCT5 CD163 CD19 CD1C CD209 CD36 CD55 CD70 CD74 CD81 CD96 CDC14A CDC16 CDC23 CDC42 CDC50B CDCP1 CDH11 CDH18 CDH23 CDH4 CDK12 CDK14 CDK16 CDK5RAP3 CDK6 CDKL1 CDKL3 CDKN1A CDKN3 CDV3 CEBPB CELF1 CELF2 CEMIP2 CENPF CENPN CENPT CENPU CEP131 CEP170B CEP350 CEP85L CEPT1 CFAP161 CFAP206 CFAP47 CFHR5 CFLAR CGGBP1 CGN CHD1 CHD1L CHD3 CHD7 CHD9 CHDH CHID1 CHL1 CHMP1A CHMP4A CHODL CHP2 CHPT1 CHRDL2 CHST10 CHST12 CHST15 CHST3 CHST5 CHST6 CHSY1 CIC CIITA CIMAP1A CIRBP CIROZ CKAP2L CKAP5 CLBA1 CLDN14 CLEC2B CLEC2D CLEC9A CLHC1 CLIC1 CLIC6 CLIP2 CLK3 CLNK CLSTN2 CNBD1 CNDP2 CNGB3 CNKSR3 CNN1 CNN2 CNN3 CNOT1 CNOT10 CNPPD1 CNST CNTLN CNTN6 CNTNAP2 CNTNAP5 COASY COG1 COG5 COL11A1 COL13A1 COL23A1 COL5A1 COLEC10 COLGALT1 COMMD1 COMMD10 COMMD7 COPB1 COPE CORIN CORO2A COX11 COX15 COX19 COX4I2 COX6B1 COX7A2 CPE CPEB2 CPED1 CPNE2 CPNE7 CRADD CRAMP1 CRB1 CRCP CREB5 CREBBP CREBRF CRLF2 CRTC2 CRTC3 CRYAA CSF1R CSGALNACT1 CSK CSMD2 CSNK1E CSNK1G2 CSPG5 CSRP3 CST1 CST11 CST5 CTBP1 CTCF CTDP1 CTDSP2 CTNNA3 CTNNB1 CTPS2 CTR9 CTSB CTSE CUBN CUL2 CUX1 CXCL13 CXCR4 CXXC4 CYBC1 CYBRD1 CYP26A1 CYP27B1 CYP2R1 CYP4X1 CYRIA CYRIB CYTH2 CYTL1 DAB1 DACH2 DARS2 DAZAP1 DBN1 DCAF11 DCAF7 DCLK3 DCN DCP2 DCTN3 DCUN1D5 DCX DDA1 DDAH1 DDX10 DDX11 DDX23 DDX5 DEFB124 DELE1 DENND1A DENND1C DENND2A DENND3 DENND4B DENND4C DENND6A DEPP1 DEUP1 DFFA DGKD DGKH DGKI DGKZ DHX16 DHX34 DHX8 DIP2A DIP2C DIPK1B DLC1 DLEU7 DLG2 DLGAP1 DMD DMPK DNAAF5 DNAH10 DNAH11 DNAH14 DNAH17 DNAH2 DNAH3 DNAH9 DNAI3 DNAJC11 DNAJC12 DNAJC5 DNHD1 DNTT DNTTIP2 DOP1A DOT1L DPM3 DPP10 DPP6 DPY19L3 DPY19L4 DR1 DRC11 DRC8 DRD3 DSCAM DST DTHD1 DTWD2 DUSP22 DYRK1A DYRK3 DZANK1 E2F3 E2F6 E2F7 EBAG9 EBF1 EBF2 EBF3 ECE1 EDARADD EDEM2 EEF1D EEF2KMT EFCAB3 EFHC1 EFHD2 EGFR EGLN1 EHBP1 EHMT1 EI24 EIF1AD EIF2A EIF2AK2 EIF3E EIF3F EIF3J EIF4A2 EIF4B EIF4G2 EIF5A EIF5AL1 ELAC2 ELANE ELF1 ELF2 ELF5 ELFN1 ELK1 ELK3 ELMO1 ELOB EML1 EMP2 ENAH ENG ENGASE ENTPD1 ENTPD4 EP300 EP400 EPHA6 EPOR EPS15 ERBB4 ERCC3 ERF ERG ERGIC1 ERI2 ERICH1 ERICH6B ERP44 ESRRA ESYT2 ETFRF1 ETS1 ETS2 ETV1 ETV6 EVI5L EVL EWSR1 EXOC4 EXOSC10 EXTL2 EYA2 EYS EZH2 EZR F11 F11R F13A1 FAABTP FAAH2 FAM107B FAM110B FAM117A FAM174A FAM178B FAM184B FAM219B FAM227B FAM32A FAM53B FAM78B FAM86B1 FAM86B2 FANCB FARP2 FARS2 FASN FASTK FBLN2 FBRS FBXL14 FBXL5 FBXO28 FBXO31 FBXO33 FBXO7 FBXW7 FCF1 FCRL4 FEM1B FGD4 FGF2 FGFR1 FHIP2A FHIT FHL2 FIGNL1 FIP1L1 FKBP8 FKBP9 FLNA FLNB FLRT2 FLT3 FMN1 FMNL1 FMNL2 FMO1 FMO2 FMO5 FMR1NB FN1 FNBP1 FNDC4 FNIP1 FOS FOSB FOXJ2 FOXJ3 FOXO1 FOXO6 FOXP1 FOXQ1 FOXR1 FPGS FPR2 FRG1 FRMD4B FRMPD1 FSCN3 FSHR FSIP2 FSTL4 FTH1 FUCA1 FURIN FUS FUT8 FYCO1 FYN FYRD1 FYTTD1 FZR1 G3BP1 G6PD GAB2 GABPB2 GADD45GIP1 GALNS GALNT13 GALNT15 GALNT2 GAP43 GAPDH GARRE1 GAS7 GATAD2B GBA3 GBP1 GBP3 GCC2 GCNT1 GDF6 GDI2 GET4 GFM1 GFRA2 GFRAL GFUS GGA1 GIGYF2 GINS3 GIPC2 GIPC3 GIT1 GJB3 GK2 GKN2 GLCCI1 GLI3 GLRA1 GLS GMDS GMEB2 GMIP GMPPB GNA11 GNA13 GNA15 GNAI1 GNAO1 GNAS GNB1 GNE GNG4 GNL1 GNRHR GOLGA3 GOLGA4 GOLGA6L10 GOLGA6L7 GORASP1 GPAM GPATCH2L GPBP1L1 GPC3 GPC6 GPCPD1 GPHN GPR107 GPR137 GPR148 GPR155 GPR173 GPR27 GPR32 GRAMD1B GRAMD2B GRAMD4 GRAP GRAPL GRB14 GREB1 GREM1 GRHL3 GRIA2 GRIA4 GRID2 GRIP2 GRIPAP1 GRK2 GRM3 GRM7 GRPEL2 GSKIP GSN GSTA4 GSTM4 GSX1 GTF2I GTF3A GTF3C5 GTF3C6 GTSF1 GYS1 H1-0 H2AC21 H2BC5 H4C1 HAAO HACE1 HADHA HAUS1 HBP1 HBS1L HBZ HCFC1 HCN4 HDAC11 HDAC4 HDAC5 HDAC7 HDLBP HECA HECW1 HELB HELZ2 HERC1 HERC2 HERC4 HERC6 HEXD HEXIM1 HFE HFM1 HGF HIC2 HIF1A HIP1 HIVEP1 HLA-C HLA-DOA HLA-DPA1 HLA-DPB1 HLA-E HLA-F HMGB1 HMGB2 HMGB3 HMOX2 HNRNPA0 HNRNPA2B1 HNRNPF HNRNPH1 HNRNPK HNRNPM HNRNPU HNRNPUL1 HPR HRH2 HS2ST1 HS3ST5 HSD17B12 HSD17B4 HSD17B7 HSP90AA1 HSP90AB1 HSPA5 HSPB1 HSPBAP1 HYCC2 HYOU1 ICA1L ICE1 IDE IFI16 IFI44L IFITM3 IFNA14 IFNGR2 IFT54 IFT81 IFT88 IGFL3 IGH IGK IGL IGLL1 IKZF1 IL15 IL17RA IL17RC IL1RN IL22RA1 IL33 IL36R IL6R IL7 ILRUN IMMT INAVA ING1 ING2 ING5 INO80 INPP5A INSL5 INSYN2A INTS1 INTS14 INTS6L INTS9 INVS IPCEF1 IQCF6 IQSEC1 IRAG1 IRAK1 IRF2BP2 IRF4 IRF8 IRX4 ISG20L2 IST1 ISX ISYNA1 ITFG2 ITGA4 ITGA5 ITGA9 ITGAE ITGAL ITGB4 ITM2B ITPR2 ITPRID1 ITSN1 ITSN2 IVNS1ABP JADE1 JADE2 JAK1 JAK2 JAKMIP2 JAKMIP3 JCHAIN JKAMP JMJD1C JUN JUP KANK4 KAT6A KAT6B KATNAL1 KATNIP KCMF1 KCND3 KCNH1 KCNIP4 KCNJ3 KCNJ6 KCNK2 KCNMA1 KCNMB2 KCNMB3 KCNN3 KCNN4 KCNT2 KCTD1 KCTD10 KCTD13 KCTD20 KCTD5 KCTD7 KDELR2 KDM4B KDM4C KHDRBS2 KHNYN KIAA0319L KIAA1217 KIAA1328 KIF13A KIF13B KIF16B KIF18A KIF24 KIF2B KIF3B KIF4A KLF12 KLF14 KLF16 KLF17 KLF2 KLF8 KLHDC9 KLHL1 KLHL13 KLHL22 KLHL24 KLHL25 KLHL29 KLHL36 KLHL42 KMT2A KMT2C KRIT1 KSR1 KYAT1 L3MBTL4 LALBA LAMA2 LAMB2 LASP1NB LAT LATS2 LCK LCLAT1 LCN10 LCORL LDLRAD1 LDLRAD3 LDLRAD4 LENG1 LENG8 LETM1 LFNG LHFPL3 LIG1 LILRA1 LILRA4 LILRB3 LILRB4 LIMD1 LIMD2 LIMK2 LIN54 LINS1 LIPA LMLN LONP2 LPAR2 LPGAT1 LPL LRATD2 LRCH3 LRFN5 LRGUK LRIG1 LRMDA LRP12 LRP1B LRP4 LRP8 LRPPRC LRRC14 LRRC3B LRRC4C LRRC55 LRRC61 LRRC74A LRRFIP1 LRRFIP2 LRRK1 LRRN1 LRRN4 LRRTM2 LRRTM4 LSM3 LSM5 LUC7L3 LY6H LYAR LYL1 LYST LYZ LYZL1 LZIC LZTS2 MACF1 MAEA MAF MAFK MAGED1 MAGI2 MAMDC4 MAML2 MAML3 MAN1A1 MAN2C1 MAP1B MAP2K4 MAP2K6 MAP3K11 MAP3K20 MAP4 MAPK10 MAPRE3 MARK1 MARK2 MAST2 MAST4 MAT1A MAT2A MAT2B MATCAP1 MAX MBNL1 MBNL2 MBOAT2 MBP MBTD1 MCCC2 MCM6 MCM7 MCOLN1 MDC1 MDFI MDFIC MDGA2 MDM4 ME2 MEAF6 MECP2 MED12L MED17 MED28 MED4 MEF2C MEF2D MEI4 METAP2 METRNL METTL16 METTL2B MFAP3 MFN2 MFNG MGA MGAM MGAT4A MGP MGST2 MICAL3 MICU1 MID1 MIDEAS MIEF1 MIER1 MINAR2 MIPOL1 MIS18BP1 MKNK1 MKNK2 MLANA MLLT10 MLLT3 MLLT6 MMD2 MME MMP16 MMP2 MMP25 MMP7 MND1 MNT MOB1B MOB3A MORF4L1 MOXD1 MPC1 MPHOSPH8 MPO MPP1 MPZ MRGPRD MRM1 MRM2 MRPL57 MRTO4 MSH3 MSL1 MSL2 MSN MSTN MSX1 MTCL1 MTERF4 MTG1 MTHFD1 MTHFD1L MTHFD2 MTIF2 MTMR7 MTMR9 MUSK MVD MX1 MXD3 MXRA5 MXRA7 MXRA8 MYADM MYB MYCBP2 MYCBPAP MYCN MYH11 MYH9 MYL12A MYO1B MYO5A MYO9B MYOCD MYOM3 MYRIP MYSM1 N4BP2 NAAA NAALADL2 NAB1 NACA NACC2 NASP NBAS NBEA NCAM2 NCK2 NCKAP5 NCOA5 NCOR1 NCS1 NDEL1 NDST3 NDUFA12 NDUFB10 NDUFS6 NEBL NEGR1 NEIL3 NEK11 NEK4 NEK7 NEMP2 NET1 NEU3 NEURL4 NEUROD1 NFASC NFATC2 NFE2L1 NFIC NFIL3 NFIX NFS1 NGEF NHS NIBAN1 NIBAN3 NIFK NIPBL NISCH NKAIN2 NKTR NKX2-2 NLGN1 NLRP5 NME7 NME8 NMT1 NMU NMUR2 NOAZFP NOL4L NOLC1 NONO NOP14 NOP53 NOP58 NOSIP NOTCH1 NOTCH2 NPAS3 NPAS4 NPEPPS NPHP4 NPIPB3 NPIPB5 NPLOC4 NPRL3 NR2C2 NR3C1 NR4A3 NRCAM NRF1 NRIP1 NRN1 NRXN3 NSD2 NSG2 NSMAF NSUN5 NT5DC3 NTM NTN5 NTRK2 NTRK3 NUBP2 NUCKS1 NUDCD3 NUDT1 NUDT10 NUDT22 NUMA1 NUP188 NUP214 NUP93 NUP98 NUPR2 OCA2 ODC1 ODR4 OMA1 ONECUT2 OOEP OPCML OPRD1 OR14J1 OR2T27 OR4A47 OR4F6 OR4K1 OR4K2 OR4K5 OR52E6 OR6Y1 OR7D2 OR8A1 OR9A2 ORC2 OS9 OSBPL10 OSBPL11 OSER1 OTUD4 OTUD5 OTUD7A OTULIN OVCH1 OVCH2 OXA1L OXR1 P2RX1 P2RY8 P4HB PA2G4 PAF1 PAFAH1B2 PAIP2B PAK2 PALD1 PAPPA2 PAQR3 PARP14 PARP16 PARP4 PARP8 PARVG PATJ PATZ1 PAX5 PAXIP1 PBLD PBX1 PBX2 PBXIP1 PCDH15 PCDH9 PCDHB7 PCDHGC3 PCGF3 PCGF5 PCIF1 PCLO PCMTD2 PCNP PCNT PCNX1 PCNX4 PCP4L1 PCYOX1L PDCD11 PDE10A PDE1A PDE3A PDE3B PDE4A PDE7B PDGFRA PDGFRB PDIA4 PDIK1L PDK1 PDK2 PDPN PDPR PDSS1 PDXK PDZD2 PDZD8 PDZRN3 PDZRN4 PELI2 PELP1 PES1 PEX26 PEX5L PEX6 PFKL PFN1 PGAM5 PGGHG PGPEP1 PHACTR1 PHACTR4 PHF14 PHF2 PHF23 PHF3 PHIP PHYHIPL PIAS2 PIDD1 PIGK PIGN PIK3AP1 PIK3C2A PIK3R1 PIK3R3 PIK3R4 PIK3R5 PITHD1 PITPNC1 PITPNM2 PKD1L2 PKD2 PKHD1 PKM PKNOX1 PLA2G2C PLA2G2F PLAAT2 PLAC1 PLAC8 PLB1 PLCB1 PLCB2 PLCH1 PLCL1 PLD1 PLEKHA5 PLEKHA6 PLEKHA8 PLEKHB1 PLEKHG4B PLEKHO1 PLPBP PLPP4 PLPP7 PLS1 PLXNA3 PLXNA4 PLXNB2 PML PMM2 PMPCB PNPLA7 PNRC1 POFUT2 POGZ POLDIP2 POLR2A POLR2C POLR3E POLR3K POLRMT POMGNT1 POMZP3 POU2F1 PPA2 PPARA PPDPF PPFIA1 PPFIA2 PPFIBP1 PPIB PPIL2 PPM1A PPM1G PPM1H PPP1CB PPP1R12B PPP1R14D PPP1R15A PPP1R18 PPP2R5C PPP2R5E PPP3CA PPP3R1 PPP4R2 PPP4R3B PPP6C PPP6R1 PPP6R3 PRAMEF20 PRC1 PRDM15 PRDM2 PRDX3 PRICKLE1 PRICKLE3 PRIM2 PRKACA PRKCB PRKCI PRKCQ PRKD3 PRLHR PRLR PRMT5 PROK1 PROKR2 PROX1 PRPF8 PRR11 PRR23E PRRC2B PRSS23 PRUNE2 PSD3 PSG11 PSG8 PSMA1 PSMA2 PSMB10 PSMD4 PSME1 PSPH PTAFR PTAR1 PTCH1 PTCHD4 PTDSS1 PTEN PTGER3 PTGES3 PTGR3 PTK2 PTK2B PTMA PTP4A1 PTP4A3 PTPA PTPDC1 PTPN14 PTPN23 PTPRD PTPRJ PTPRO PTPRS PTTG1IP PWWP2A PXDN PXN PYGO2 QKI QSER1 QSOX2 R3HDM2 RAB11A RAB18 RAB1A RAB27B RAB2A RAB32 RAB38 RAB3GAP2 RAB44 RAB7A RABGAP1L RABL6 RAC2 RAD23A RAD51C RAD52 RAF1 RAI1 RALA RALGAPB RALGDS RALY RANBP9 RAP2B RAPGEF2 RARA RASA2 RASA3 RASAL3 RASD2 RASEF RASGRP2 RASSF2 RASSF3 RASSF4 RAVER1 RBBP6 RBFOX2 RBM10 RBM15B RBM22 RBM25 RBM26 RBM38 RBM4 RBM47 RBM4B RBMS3 RBMX RBP4 RBPJ RC3H1 RCBTB1 RCBTB2 RCOR2 RCSD1 RECQL5 REEP5 RELB REPIN1 RERE RFC1 RFLNB RFPL2 RFPL3 RFX5 RGS13 RGS22 RGS3 RGS7BP RHBDD3 RHEB RIC1 RICTOR RIMBP2 RIMKLB RIOK2 RIOK3 RIPK2 RIPOR1 RMC1 RMDN1 RMI2 RNF126 RNF130 RNF152 RNF169 RNF187 RNF20 RNF213 ROCK1 ROGDI ROMO1 RPAP2 RPIA RPRD2 RPTOR RRAGC RREB1 RSPH3 RSPO1 RSRC1 RSRC2 RTKN RTN4 RTTN RUFY3 RUNDC1 RUNX1 RUNX1T1 RWDD1 RYBP RYR1 RYR2 S100A11 S100A3 SAFB SALL1 SANBR SAP18 SAP30L SARNP SASH1 SATB1 SBF2 SBNO2 SCAF1 SCAF11 SCAI SCAMP1 SCARF2 SCD5 SCFD1 SCIMP SCMH1 SCN1A SCN2A SCN3A SCN3B SCN5A SCO2 SCTR SCYL1 SDF4 SDHA SDSL SEC14L2 SEC22B SEC62 SEC63 SELENOI SELENOO SELENOT SEMA3A SEMA4D SEMA6A SERBP1 SERHL2 SERINC2 SERINC5 SERPINA3 SERPINB8 SERPINB9 SERPINC1 SERPINF1 SERTAD2 SESN1 SET SETBP1 SETD2 SETD3 SETDB1 SETSIP SF1 SF3A1 SF3B2 SFI1 SFMBT2 SFPQ SGCZ SGTA SH2B3 SH2D3C SH2D4A SH2D4B SH2D7 SH3BGRL2 SH3BGRL3 SH3BP2 SH3D19 SHANK1 SHANK3 SHARPIN SHC3 SHCBP1L SHOC1 SHTN1 SIAH1 SIAH3 SIK3 SIMC1 SINHCAF SIPA1L1 SIPA1L3 SIRT3 SIRT4 SIRT6 SKAP2 SKI SKIL SLBP SLC12A2 SLC12A3 SLC12A6 SLC12A7 SLC12A8 SLC1A2 SLC22A7 SLC24A2 SLC24A3 SLC25A1 SLC25A22 SLC25A40 SLC25A48 SLC25A6 SLC28A1 SLC29A2 SLC2A14 SLC2A2 SLC2A9 SLC30A8 SLC35E2B SLC35F1 SLC38A11 SLC38A6 SLC39A10 SLC39A3 SLC43A2 SLC43A3 SLC44A1 SLC4A10 SLC4A4 SLC4A7 SLC50A1 SLC60A1 SLC66A1 SLC66A2 SLC7A14 SLC7A4 SLC7A5 SLC8A2 SLC8A3 SLIT3 SLITRK3 SMAD1 SMAD2 SMAD4 SMAD9 SMARCA5 SMARCAD1 SMARCC2 SMC6 SMCHD1 SMIM14 SMIM3 SMIM35 SMO SMPD1 SMPDL3A SMURF1 SMURF2 SMYD3 SNAP47 SNAPC3 SNED1 SNN SNRPC SNTB2 SNTG1 SNTG2 SNX2 SNX20 SNX33 SOCS2 SOCS5 SORBS1 SORCS2 SORD SORL1 SOS1 SOX21 SOX4 SOX5 SOX8 SP100 SP140 SP4 SPAG16 SPANXB1 SPANXN5 SPATA13 SPATA19 SPATA33 SPATA6L SPATS2 SPATS2L SPEN SPICE1 SPINK13 SPINK5 SPMIP3 SPMIP4 SPMIP8 SPN SPOCK2 SPP1 SPPL2A SPRED2 SPRY2 SPRY3 SPRYD3 SPSB1 SPTBN1 SQSTM1 SREBF2 SRF SRGAP1 SRI SRP72 SRP9 SRPK3 SRPRA SRSF3 SRSF5 SRSF7 SRSF8 SSB SSBP3 SSH2 SSRP1 SSTR1 SSU72 SSX1 ST6GAL1 ST6GALNAC3 ST6GALNAC6 ST8SIA5 ST8SIA6 STAB1 STAT2 STAT6 STAU2 STEAP1B STING1 STK11IP STK17A STK24 STK3 STK38L STK4 STMND1 STOML3 STRADA STRN3 STT3B STX11 STXBP5 SUB1 SUCO SUMO3 SUN3 SUPT20HL1 SUPT3H SUPT6H SUSD5 SUZ12 SV2C SVIL SWAP70 SYK SYN2 SYN3 SYNCRIP SYNDIG1L SYNE1 SYNE2 SYNE3 SYNPO2 SYNPR SYT12 SYT16 SZRD1 TACC1 TACC2 TACR1 TADA1 TAF1 TAF11 TAF15 TAF2 TAF3 TAGAP TAGLN2 TANGO2 TAOK1 TAOK3 TAPT1 TARDBP TARP TARS3 TASL TAX1BP1 TBC1D10A TBC1D10B TBC1D14 TBC1D15 TBC1D32 TBC1D5 TBCE TBKBP1 TBL1XR1 TC2N TCAF2 TCERG1L TCF19 TCF3 TCF4 TCF7 TEAD3 TECTA TEK TENM3 TENM4 TEP1 TERF1 TET2 TFDP2 TFE3 TFPI TFRC TGIF1 THADA THBS2 THEMIS2 THOC2 THRA THRAP3 THRB THSD4 THSD7A TIFA TIPARP TJP2 TLE3 TLE5 TM4SF19 TM9SF3 TM9SF4 TMA7 TMCC3 TMCO1 TMCO4 TMED5 TMEM107 TMEM132B TMEM138 TMEM161A TMEM167A TMEM175 TMEM178A TMEM200A TMEM208 TMEM232 TMEM243 TMEM244 TMEM259 TMEM260 TMEM45A TMEM68 TMEM98 TMLHE TMPRSS15 TMPRSS9 TMX3 TNC TNFAIP2 TNFRSF1A TNIP3 TNKS2 TNPO2 TNRC18 TNRC6A TNRC6B TOB1 TOLLIP TOP2A TOP2B TOX2 TP53 TP53INP1 TP73 TPD52L2 TPM3 TPTE TPTE2 TRABD TRABD2B TRAF3 TRAF3IP2 TRAK1 TRAPPC10 TRAPPC11 TRAPPC8 TRB TRIM33 TRIM55 TRIM56 TRIM58 TRIP11 TRMO TRPA1 TRPC4AP TRPM2 TRPM8 TRUB2 TSC22D3 TSLP TSN TSPAN10 TSPAN14 TSPAN9 TSTD2 TTC13 TTC19 TTC24 TTC29 TTI2 TTLL7 TTPA TTYH2 TUBGCP2 TULP4 TUNAR TVP23A TXNDC16 TXNRD1 TYW1 TYW3 U2SURP UBA1 UBA2 UBA6 UBAP1 UBASH3B UBE2D2 UBE2E1 UBE2E2 UBE2H UBE2I UBE2N UBE2Q2 UBE2QL1 UBE2W UBE4A UBQLN1 UBR2 UBR5 UBXN11 UCP2 UFM1 UGGT1 UNC13D UNC80 UQCRB UQCRC2 UQCRHL URB1 USF2 USF3 USP14 USP22 USP25 USP32 USP37 USP45 USP53 USP7 USP8 USPL1 UTRN UTS2R VAMP4 VAV1 VAV3 VCF1 VEGFA VHL VIPR1 VMA21 VMAC VPS13C VPS13D VPS41 VPS4B VPS53 VPS72 VRK2 VSIG4 VTA1 VWA1 WAC WAPL WBP4 WDFY4 WDR13 WDR17 WDR20 WDR33 WDR36 WDR4 WDR45 WDR47 WDR48 WDR6 WDR70 WDR72 WDR73 WDR89 WIPF1 WIPF3 WNK2 WNK3 WNT4 WNT7A WNT8A WSB1 WSCD1 WT1 WTAP WWOX XAF1 XCR1 XKR7 XKR8 XPC XPO1 XPR1 XRN1 XYLT1 YAP1 YEATS2 YPEL3 YPEL5 YTHDC1 YTHDC2 YTHDF2 YWHAB YWHAH YWHAQ YY1AP1 ZBED1 ZBED4 ZBTB2 ZBTB21 ZBTB38 ZBTB4 ZBTB41 ZBTB7A ZBTB7C ZC2HC1C ZC3H12C ZC3H15 ZC3H6 ZCCHC17 ZCCHC7 ZDHHC21 ZDHHC9 ZEB1 ZEB2 ZFAND3 ZFHX3 ZFHX4 ZFP30 ZFP36 ZFP36L1 ZFP36L2 ZFP41 ZFPM2 ZFTRAF1 ZFYVE19 ZHX2 ZKSCAN1 ZKSCAN5 ZMAT2 ZMYM2 ZMYM4 ZNF133 ZNF136 ZNF138 ZNF141 ZNF195 ZNF205 ZNF211 ZNF212 ZNF254 ZNF267 ZNF273 ZNF274 ZNF276 ZNF280D ZNF296 ZNF302 ZNF318 ZNF320 ZNF331 ZNF365 ZNF407 ZNF417 ZNF43 ZNF438 ZNF439 ZNF451 ZNF460 ZNF486 ZNF487 ZNF490 ZNF503 ZNF516 ZNF521 ZNF536 ZNF580 ZNF581 ZNF585B ZNF622 ZNF652 ZNF665 ZNF678 ZNF680 ZNF688 ZNF69 ZNF70 ZNF706 ZNF708 ZNF726 ZNF732 ZNF740 ZNF746 ZNF768 ZNF787 ZNF791 ZNF793 ZNF80 ZNF845 ZNF865 ZNF90 ZNG1A ZNG1B ZNG1E ZNRF2 ZRANB1

Column: 13059_2020_2043_MOESM3_ESM.xlsx-80WGSsamples_Arriba_SV_compare-geneA
Genes (751): ABCA7 ABCC1 ABCC5 ABCG1 ABHD16A ABI1 ABL1 ABL2 ABT1 ACAP2 ADAM10 ADAM12 ADAMTS4 ADAMTSL2 ADAP1 ADARB1 ADCY3 ADCY9 ADGRE2 ADPGK AFF1 AFG2A AGAP3 AHCTF1 AHI1 AKAP13 AKAP19 AKAP6 AKR1C1 AKT3 ALDH16A1 ALG1 ANKMY1 ANKRD11 ANKRD36C ANKRD45 ANKS1B ANTXR1 AP1B1 AP3D1 APC ARAP2 ARHGAP15 ARHGAP35 ARHGEF4 ARHGEF7 ARID4A ARID4B ASB8 ASPSCR1 ATAD5 ATF7IP ATG16L2 ATOSA ATP11A ATP2A2 ATP8A1 ATXN10 B2M B3GNT2 BANK1 BANP BARD1 BASP1 BAZ1A BCKDHB BCL11A BCOR BCR BLK BRAP BRD1 BRD8 BRF1 BRWD1 BSG BTBD3 BTBD8 BTG1 C1orf105 C21orf91 C8orf34 CA10 CADPS CAMK1D CAMKK1 CAPN10 CAPN14 CAPN15 CAPN6 CATSPERB CBFA2T3 CBFB CCDC154 CCDC200 CCDC7 CCND1 CCND2 CCP110 CD38 CD44 CD53 CD74 CD81 CD99 CDC42EP2 CDC50A CDC73 CDK11A CDK19 CDK6 CDKL1 CDKN1A CDKN2A CDKN2B CELF1 CENATAC CENPW CEP170 CEP57 CFAP410 CFL1 CHCHD3 CHFR CHIC2 CHRNB3 CHST11 CKLF CLCN7 CLEC2B CLK1 CLU CLYBL CMC1 CMIP CNBD1 CNGB3 CNOT2 CNTRL COL22A1 COP1 COPA CORO7 CORO7-PAM16 CPSF6 CPT1B CRB1 CREBBP CSNK1D CSNK1G2 CSRP3 CSTPP1 CTBP1 CTC1 CTDP1 CTNNB1 CTSA CUL1 CUL3 CUL4A CXCR4 CYP27B1 CYTH4 DAZAP1 DCP1A DDT DDX10 DDX5 DEK DENND1A DENND2B DENND3 DEPP1 DGCR2 DHDDS DHRSX DHX16 DIP2A DIP2C DIRAS2 DISP2 DLC1 DLGAP2 DNAJC11 DNAJC6 DNER DNTT DPP6 DSCAM DUSP18 DYRK1A EBF1 EDF1 EEF1D EFCAB7 EFEMP1 EHMT1 EIF1AD EIF2AK2 EIF3A EIF4A1 ELAPOR2 ELK3 ELMO1 ENAM EPB41L4A EPB41L5 EPG5 EPOR EPS15 ERG ETV6 EWSR1 EXD3 EXOC1 EXOC7 FAF1 FAM13C FAM86B2 FARS2 FBN3 FBXL18 FBXO28 FBXO42 FBXO43 FBXW4 FDFT1 FERRY3 FGF6 FGFR1 FLT4 FMN2 FOXI1 FOXO1 FOXO3 FOXP1 FPGS FRA10AC1 FRRS1 FSTL4 FYCO1 GAB1 GABPA GAK GALR1 GGCT GLI3 GLRA1 GNA11 GNA15 GNAO1 GNG7 GOLGA8T GPR135 GPSM1 GRAMD2B GRAMD4 GRIK3 GRK2 GRM4 GSX1 GTF3C1 GTPBP6 GUK1 H2AC18 H3C15 HAGH HAL HARS2 HDAC2 HDAC6 HDAC8 HDAC9 HEATR5B HECTD4 HELQ HEXD HIBADH HIC2 HIKESHI HIPK3 HLA-DQA1 HLA-DRB1 HLA-DRB5 HMBOX1 HMGB1 HMGXB4 HMOX2 HNRNPA1 HNRNPA1L2 HNRNPA2B1 HOXA3 HRH4 HSH2D IFI44L IFT81 IGF2BP1 IKZF1 IL13RA1 INF2 INPP5A INTS13 INVS IQGAP2 IRAG1 IRAG2 IRAK3 IRF1 ISG20L2 ITGA2B ITM2B ITM2C JAK2 JARID2 JCHAIN JSRP1 KANSL1 KAT6A KATNAL1 KCNAB2 KCNB1 KCNG2 KCNJ10 KCNK9 KDM4B KDM4C KDM5B KDM6A KIAA0513 KIAA1549 KIF27 KIF2A KLF10 KLHL6 KMT2A LARP1 LATS2 LBR LCP2 LDLRAD4 LGI1 LHPP LILRB1 LIMD2 LMNB2 LMO7 LNX1 LPCAT1 LRCH1 LRRC37A LRRC37B LRRC8A LRRFIP1 LRRTM2 LSP1 LVRN LY75 LY75-CD302 MACF1 MAD1L1 MAEA MAFK MAML3 MAMLD1 MAN1B1 MAP2K5 MAP3K5 MAP4 MAP4K2 MAP7 MAPK8IP3 MAPKAP1 MBNL1 MBP MCM10 MDFIC ME3 MED15 MED6 MEGF6 METAP1 METRNL MGMT MGRN1 MGST1 MIA3 MICU1 MILR1 MINK1 MKNK2 MLLT10 MLXIP MOB3A MPG MPHOSPH9 MRPL22 MRPL42 MTAP MTERF1 MTMR3 MTUS2 MVB12B MYB MYBL1 MYH9 MYL6 MYSM1 N4BP2 N4BP2L1 NARS1 NBEA NCOR2 NDFIP2 NDST4 NDUFA13 NEMP2 NF1 NFAT5 NFATC1 NIN NLRP12 NMI NOC4L NOD1 NOL4L NOTCH4 NPDC1 NPM1 NR1D2 NRIP1 NSD2 NTM NTN1 NTRK3 NTSR2 NUP153 NUP205 NUP214 NUP42 OAZ1 OCA2 P2RY8 PABPC1L PACS2 PACSIN2 PAIP2 PAN3 PATZ1 PAX3 PAX5 PAX7 PCCA PCDHA4 PCDHB14 PCED1B PCGF3 PDCD10 PDE6B PDE9A PDGFRB PDIA6 PFKL PFKP PGS1 PHLDB1 PID1 PIGV PIK3R3 PIM3 PIPOX PLAAT1 PLAC8 PLCG2 PLEKHG1 PLEKHG4B PLGLB1 PLIN3 PLXNA2 PLXNB2 PM20D2 PMAIP1 PML PMPCB PNPLA8 POFUT2 POLE PPP1R12C PPP2R5E PPP4C PPP4R2 PPP4R4 PPP6R2 PRDM2 PRKCE PRKCZ PRKN PRKX PROX1 PSMA1 PSMA2 PSPC1 PTBP1 PTCHD4 PTPRCAP PTPRO PXK PYGM QKI RAB1A RAG1 RALGDS RARA RASSF4 RB1 RBFA RBFOX2 RBM38 RBM41 RBM5 RCBTB2 RCN2 RCSD1 RDH13 RELL1 REV3L REXO1 RGL3 RGS7 RHEX RIC1 RIPOR1 RIPPLY3 RNASEK RNASET2 RNF11 RNF139 RNF170 RNF187 RPF2 RPH3AL RPS6KB2 RRBP1 RSPRY1 RSRP1 RUFY3 RUNDC3B RUNX1 RUNX1T1 RXRA SAFB2 SALL2 SAMD13 SAMSN1 SBNO1 SBNO2 SCAF11 SCG5 SCML2 SCYL2 SEC16A SEC24C SEMA6A SESN1 SESN3 SETD2 SETD7 SETDB2 SF1 SFXN5 SGSM3 SH2B3 SH3GL1 SH3TC1 SHANK3 SHOC2 SIL1 SINHCAF SIPA1L3 SIX1 SKI SLBP SLC12A7 SLC12A9 SLC19A1 SLC25A26 SLC25A36 SLC3A2 SLC45A3 SLC66A2 SLC71A1 SLC7A5 SMARCA2 SMPDL3B SMTN SMYD4 SNAP47 SNRPA1 SNURF SNX8 SOCS7 SPEN SPI1 SPIN1 SPPL2A SREBF1 SS18 SSBP1 SSBP2 ST3GAL1 ST6GAL1 ST6GALNAC4 ST8SIA6 STARD3NL STAT5B STIL STIP1 STK11 STK24 STK40 STT3B STX3 STX7 SULF1 SUMO3 SYNGR1 TACC1 TAF1 TASL TBC1D1 TBC1D22A TBC1D22B TBC1D24 TBC1D5 TBCD TBCEL TCF3 TCL1B TECTA TFDP2 TFE3 TIAM1 TIAM2 TJAP1 TM7SF3 TMEM106A TMEM131 TMEM132B TMEM138 TMEM167B TMEM200C TMEM259 TMT1A TNFRSF14 TNPO1 TNR TNRC6A TOGARAM1 TOM1 TPD52L2 TPM4 TPR TRABD TRAM1 TRH TRIM16 TRIM26 TRIM44 TSC2 TSC22D1 TSPAN10 TSPAN13 TSPAN3 TSPOAP1 TTYH3 TUBGCP6 TULP4 TXNIP UBE2E1 UBE2F UBE2J2 UBIAD1 UBQLN1 UBR5 UFL1 UHRF1 UHRF2 ULK1 UNC5D UNKL UQCC1 USP11 USP34 USP46 USP9X USP9Y UVSSA VAMP1 VAT1L VAV2 VCAN VIM VPS13D VPS37B WDR45 WDR59 WDR74 WDR75 WDR77 WDSUB1 WNT9A WTAP WWP1 XKR7 XPNPEP2 YJEFN3 YPEL5 YWHAE ZBED4 ZBTB5 ZC3H12A ZC3HAV1 ZCCHC7 ZDHHC20 ZEB1 ZFAND2A ZFAND3 ZFHX3 ZFP37 ZFTA ZIC5 ZNF135 ZNF184 ZNF217 ZNF257 ZNF268 ZNF407 ZNF426 ZNF445 ZNF488 ZNF581 ZNF607 ZNF619 ZNF684 ZNF706 ZNF736 ZNF738 ZNF766 ZNF785 ZNF787 ZNG1E ZSCAN16

Column: 13059_2020_2043_MOESM3_ESM.xlsx-80WGSsamples_Arriba_SV_compare-geneB
Genes (767): ABCA7 ABCA9 ABHD16A ABI3BP ABL1 ABL2 ABRAXAS1 ACADVL ACOT13 ACOT7 ACTB ACTR3B ADCY3 ADGRE2 ADSL AEBP2 AFDN AFF1 AGO2 AHI1 AKAP17A AKIRIN1 AKR1A1 AKR1E2 ALDH16A1 ALDH7A1 ALK AMOT ANAPC7 ANKLE2 ANKRD11 ANKRD20A1 ANKS1B ANO6 AP1G2 ARF1 ARF5 ARHGAP11A ARHGAP15 ARHGAP24 ARHGEF7 ARRB2 ASB8 ATAD5 ATF3 ATF7 ATF7IP ATG16L2 ATG4C ATP11A ATP13A5 ATP6V0C ATP6V1B2 ATPSCKMT ATRNL1 B3GALNT2 B3GNT2 BACE2 BANP BAZ2B BBS4 BCAS1 BCL7A BCR BID BLNK BRAF BRD1 BRD3 BRD4 BRF1 BRWD3 BST1 BTBD2 BTBD8 C22orf31 CA10 CAAP1 CACNA2D1 CACNA2D3 CACTIN CAMKK1 CAND1 CARD8 CATSPER2 CBFA2T3 CCDC12 CCDC144A CCDC175 CCDC200 CCDC28A CCDC7 CCDC81 CCDC92 CCDC9B CCL22 CCNC CCNG2 CCNL1 CCP110 CD163 CD81 CD99 CDC42 CDK11A CDK13 CDK16 CELF1 CENATAC CEP104 CEP192 CHD1 CHD2 CHD7 CHLSN CHST12 CIC CIITA CKAP5 CLCN7 CLIC6 CLNK CLPTM1L CLU CLYBL CMC1 CMTM2 CNBD1 CNOT2 CNTLN CNTRL COL5A1 COP1 COPG2 COPS4 CORO7 CORO7-PAM16 CPLANE2 CRABP2 CRADD CREBBP CRLF2 CRLF3 CRTC3 CSF1R CSKMT CSNK1E CSNK1G2 CTBP1 CTDP1 CTNNA1 CTNNA2 CTNNA3 CTNNB1 CTSZ CUX1 CUX2 CXCR4 CXXC5 CYB5A CYBC1 CYP27B1 CYTL1 DAPP1 DAZAP1 DCAF8 DCP2 DCTD DCX DDR2 DDX24 DDX5 DEK DENND1B DENND2A DENND3 DGKH DHRS3 DIDO1 DIPK1A DIPK1B DMD DMXL2 DNAH10 DNAJA2 DNAJC13 DNAJC4 DNASE2B DNER DOCK11 DOCK2 DPAGT1 DRC11 DTNBP1 DUSP18 DYRK1A EBF1 EBF2 EEF1A1 EEF1G EFCAB7 EFR3A EGLN3 EIF2S2 EIF4A1 EIF5A ELF1 ELK3 ELK4 ENAM ENO1 EPOR EPS15 EQTN ERG ERICH1 ESM1 ESRRA ETNK1 ETV6 EVI5L EWSR1 EXOSC10 EZH2 FAAP20 FADS3 FAM135B FAM171A2 FAM53A FAM90A1 FARSB FBRSL1 FBXO43 FBXO7 FBXW10B FBXW4 FEM1C FERRY3 FEZ1 FGF6 FIP1L1 FLT3 FLYWCH1 FMN2 FNBP4 FNIP1 FOXK2 FOXO1 FOXP1 FRA10AC1 FRMD4A FSTL4 FURIN FUS FYN G3BP1 GALNS GALNT13 GAP43 GATAD2B GCC2 GFAP GKN2 GNA15 GNAS GNB1 GPA33 GPC6 GPR39 GPS1 GRAMD1B GREB1 GRM3 GRM4 GRSF1 GSDME GSE1 GSX1 GTF3C6 GXYLT2 H2BC21 H3C13 HBS1L HEATR5B HECTD4 HECW1 HERC2 HEXD HGD HIBCH HIPK1 HLA-DQB1 HMCN1 HMGN2 HNRNPA1L2 HNRNPF HOXA10 HPS4 HSH2D IDO1 IFTAP IGF2BP1 ING5 INTS9 IRAG1 IRX4 ISG20 IST1 ISX ITPR2 IVNS1ABP JADE1 JAK2 JCHAIN JMJD1C KANK3 KANSL1 KAT6A KATNIP KCNB1 KCNJ6 KCNU1 KCTD5 KDM4B KDM4C KEAP1 KHDRBS2 KIAA1210 KIF3A KLF16 KLHL13 KLHL24 KLHL36 KLHL6 KLRF1 KMT2A KMT2E L3MBTL4 LARP1 LCP1 LEF1 LIG4 LMNA LNX2 LPAR2 LPAR4 LPAR6 LPCAT1 LPXN LRCH4 LRIF1 LRIG1 LRMDA LRRC37A LRRC3B LRRC40 LRRC8A LRRTM2 LRRTM3 LSM3 LTA4H LVRN LYPLAL1 MACC1 MAD1L1 MAEA MAFK MAMLD1 MAN1B1 MAP3K4 MAP3K5 MAP3K9 MAP7 MARCKS MCM10 MDFIC MDK MED6 METRNL METTL3 MGAM MGAT1 MGRN1 MID1 MIER1 MILR1 MKNK2 MLLT3 MMD2 MME MMP17 MOB3A MPHOSPH9 MRM2 MRPL22 MRPL4 MRPS6 MSMB MTA1 MTA3 MTMR2 MYB MYH11 MYO10 MYO18A NAA15 NABP2 NCOA2 NDST4 NEIL2 NEK7 NFATC1 NIN NLGN1 NLRP1 NLRP12 NMT1 NMU NOL4L NOMO1 NOTCH1 NOVA1 NPAS3 NPEPPS NPIPB3 NPLOC4 NR1D2 NREP NRIP1 NSD2 NSMAF NTRK3 NUDT22 NUP214 NUP42 NXF3 OAZ1 OCA2 OPCML OPN5 OR4K2 OR4N2 OR8A1 OSBPL10 OSER1 OVCH1 P2RX5 P2RY2 P2RY8 PACS2 PAG1 PALMD PAMR1 PAN3 PAPPA PARP8 PATZ1 PAX5 PBX1 PCCA PCDH15 PCID2 PCNT PDE1C PDGFRA PDGFRB PDPR PDRG1 PDXDC1 PDZRN3 PEX3 PFKL PGAP1 PGLS PHACTR2 PHACTR3 PHTF1 PHYHIPL PI4KA PIAS1 PID1 PIDD1 PIEZO1 PIGC PKD1 PLA2R1 PLCE1 PLEKHG3 PLEKHG4B PLEKHO1 PLXNA4 PMAIP1 PMEPA1 PML PNN PNPLA7 POLG2 POMGNT1 PPM1K PPP1CA PPP1R12C PPP2R2D PPP4C PPP4R3B PRCP PRDM2 PRSS23 PRSS50 PSMA2 PSMD6 PTBP1 PTCH1 PTGR3 PTK2B PTMA PTP4A1 PTP4A3 PTPRO QTGAL QTRT1 RAB4A RAC2 RAF1 RALGDS RAPGEF2 RARA RASAL1 RASGRF2 RASGRP2 RB1 RBBP7 RBFOX1 RBM14-RBM4 RBM38 RBM4 RBM43 RBM6 RCSD1 RDH13 REXO1 RFTN1 RGL3 RGS3 RHBDF1 RHEB RHEX RHOT1 RIC1 RIC3 RILPL2 RMND5A RNASEK RNF126 RNF145 RNF166 RNFT2 RNPEPL1 RPA2 RPS15 RPS6KA2 RSRP1 RTN4R RUFY3 RUNX1 RUNX1T1 S100PBP SAMHD1 SCAF4 SCAF8 SCAPER SCCPDH SCGB2A1 SDCCAG8 SEC14L1 SEC22B SELENOO SERPINB1 SF1 SFRP1 SGCD SGCE SGTA SH3GL1 SHARPIN SIAH3 SIRAL2 SKA3 SKI SLAIN1 SLC15A1 SLC16A3 SLC25A36 SLC35E2B SLC35E4 SLC39A13 SLC4A9 SLC5A7 SLC66A2 SLC75A1 SLC7A5 SLCO5A1 SMC6 SMCHD1 SMIM35 SMURF2 SNAP47 SNN SNRPN SNX29 SNX8 SOCS2 SOD3 SOX1 SPANXN3 SPART SPCS3 SPINT2 SPPL2B SPSB3 SRSF11 SSX1 ST6GAL1 STAG2 STAT5A STK11 STK25 STMP1 STT3B STX8 SUMO3 SUPT3H SUSD4 SYT6 TAB1 TAB2 TACC1 TAF1D TAF3 TAF4 TAL1 TASL TAX1BP1 TBC1D10A TBC1D14 TBC1D22A TBC1D31 TBCD TBCEL TBKBP1 TBL1XR1 TC2N TCF3 TCOF1 TDG TET2 TET3 TEX10 TFE3 TGIF1 TGIF2 TGIF2-RAB5IF THOC2 THRAP3 THSD7B TIMP2 TINCR TLE4 TLL2 TLR4 TMCC3 TMED10 TMEM164 TMEM179 TMEM216 TMEM64 TNKS TNR TP53BP1 TPD52L2 TPM4 TRABD TRAF5 TRAM1 TRIM26 TRIM65 TRPC3 TRPM2 TRPM7 TSHZ1 TSLP TSPAN10 TSSC4 TTC3 TTYH3 TUBAL3 TVP23A TXNRD1 UBC UBE2I UBE3A UBE4B UBL7 UCHL3 UHRF1 UHRF2 UIMC1 UQCR10 UQCRFS1 USP34 UTP6 UTRN VGLL4 VLDLR VPS9D1 WASL WBP1 WDR77 WT1 WWOX XKR4 XKR7 XPC XPO1 XRCC4 XRN1 YAP1 YWHAB YWHAG YWHAZ ZBED1 ZBED4 ZBTB18 ZBTB43 ZBTB44 ZBTB7A ZC3H13 ZC3H3 ZCCHC7 ZFAND3 ZFP30 ZFP41 ZFTRAF1 ZFYVE16 ZIC2 ZKSCAN8 ZMYM2 ZMYM5 ZMYND11 ZNF426 ZNF438 ZNF521 ZNF580 ZNF581 ZNF598 ZNF620 ZNF638 ZNF652 ZNF678 ZNF724 ZNF738 ZNF775 ZNF787 ZNG1B ZNG1E ZNRF1 ZNRF2 ZSCAN18
